Paper: PMC2001184 (part 1 of 2)
Gene lists read by software from the paper's tables and supplementary files (Rummagene). Names were converted to human gene symbols, whatever the organism studied; row order is not kept.

Column: pone.0001035.s003.xls-Sheet1-Unnamed_4
Caption: Supplementary **Table S3**  SNPs chosen for the six genes without HapMap genotyping data(0.04 MB XLS)  Click here for additional data file
Genes (6): CCR2, CCR5, CCRL2, CD99, IL3RA, TLR5

Column: pone.0001035.s002.xls-Summary-Table_S2_Genes_with_big_intronic_regions
Caption: Supplementary **Table S2**  Genes with big intronic regions(0.06 MB XLS)  Click here for additional data file
Genes (7): ADCY2, CAMK1D, DAPK1, PDE3A, PLCB1, PRKCA, PRKCE

Column: pone.0001035.s002.xls-Sheet1-geneID
Caption: Supplementary **Table S2**  Genes with big intronic regions(0.06 MB XLS)  Click here for additional data file
Genes (11): ADCY2, CAMK1D, DAPK1, PAX5, PDE1C, PDE3A, PLCB1, PLCG2, PRKCA, PRKCB, PRKCE

Column: pone.0001035.s004.xls-WF_passingSNPs_pathway-Unnamed_3
Caption: Supplementary **Tables S4**  Annotation for tSNPs in WFINFLAM_CEU panel(1.64 MB XLS)  Click here for additional data file
Genes (1011): A4GALT, ABL1, ACE, ACIN1, ACKR1, ADAM17, ADAM8, ADCY1, ADCY2, ADCY4, ADCY5, ADCY6, ADORA1, ADORA2A, ADORA2B, ADORA3, ADRA2A, ADRA2C, ADRB2, AGER, AKAP5, AKR1C3, AKT1, AKT2, AKT3, ALCAM, ALOX12, ALOX12B, ALOX15, ALOX15B, ALOX5, ALOX5AP, ALS2, ANPEP, APAF1, ARAF, ARHGAP1, ATF1, ATF2, ATF3, ATF4, B3GAT1, BAD, BAK1, BAX, BBC3, BCAR1, BCL10, BCL2, BCL2A1, BCL2L1, BCL2L10, BCL2L11, BCL2L12, BCL2L13, BCL2L14, BCL2L2, BCL3, BCL6, BID, BIK, BIRC2, BIRC3, BLNK, BMP2, BMP4, BMPR1A, BMPR1B, BMPR2, BPI, BRAF, BTK, BTRC, C1QA, C1QB, C1QC, C1R, C1S, C2, C3, C3AR1, C4B, C4BPA, C4BPB, C5, C5AR1, C6, C7, C8A, C8B, C8G, C9, CABIN1, CAMK1D, CAMK4, CAPN1, CAPN10, CAPN2, CAPNS1, CARD10, CARD11, CARD14, CARD18, CARD6, CARD8, CARD9, CASP1, CASP10, CASP12, CASP14, CASP2, CASP3, CASP5, CASP6, CASP7, CASP8, CASP8AP2, CASP9, CAT, CAVIN2, CBL, CCL1, CCL11, CCL13, CCL15, CCL16, CCL17, CCL18, CCL19, CCL2, CCL20, CCL21, CCL22, CCL23, CCL24, CCL26, CCL27, CCL28, CCL4, CCL5, CCL7, CCL8, CCND1, CCR1, CCR2, CCR3, CCR4, CCR5, CCR6, CCR7, CCR8, CCRL2, CD101, CD14, CD160, CD180, CD1A, CD1B, CD1C, CD1D, CD1E, CD2, CD207, CD209, CD22, CD226, CD244, CD247, CD27, CD28, CD300A, CD33, CD34, CD36, CD37, CD38, CD3E, CD4, CD40, CD40LG, CD44, CD46, CD47, CD48, CD5, CD52, CD53, CD55, CD58, CD59, CD68, CD70, CD74, CD79A, CD79B, CD80, CD86, CD8A, CD8B, CD9, CD96, CD99, CDC37, CDH5, CDKN1A, CDKN1B, CEACAM1, CEACAM3, CEACAM5, CEACAM6, CEACAM8, CEBPB, CFB, CFD, CFH, CFI, CFLAR, CFP, CHUK, CIITA, CISH, CITED2, CKLF, CMA1, COP1, CPAMD8, CR1, CR2, CRADD, CREB1, CREBBP, CREM, CRK, CRP, CSF1, CSF1R, CSF2, CSF2RB, CSF3, CSF3R, CSK, CSNK2A1, CSNK2A2, CSNK2B, CST7, CTLA4, CTNNB1, CTNND1, CTSS, CTTN, CX3CL1, CX3CR1, CXCL1, CXCL10, CXCL11, CXCL12, CXCL13, CXCL14, CXCL16, CXCL2, CXCL3, CXCL5, CXCL8, CXCL9, CXCR2, CXCR5, CXCR6, CYBB, CYCS, CYSLTR1, CYSLTR2, DAP, DAP3, DAPK1, DAPP1, DAXX, DDIT3, DFFA, DFFB, DIABLO, DPEP1, DPEP2, DPEP3, DPP4, DUSP1, DUSP10, DUSP2, DUSP4, DUSP6, DUSP9, EBI3, ECSIT, EDNRA, EDNRB, EEF2K, EGF, EGFR, EIF2AK2, EIF4E, ELANE, ELK1, ENAH, ENDOG, ENG, EP300, ESR1, ETS1, ETS2, EZR, F11R, FADD, FAF1, FAIM, FAS, FASLG, FCAR, FCER1A, FCER1G, FCER2, FCGR2A, FCGR2B, FCGR3A, FKBP4, FLT3, FLT3LG, FOS, FOSL1, FOXO1, FOXO3, FOXP3, FPR2, FPR3, FUT4, FYB1, FYN, GAB1, GAS2, GATA3, GGT1, GLCCI1, GMEB1, GMEB2, GPX2, GPX3, GRAP2, GRB2, GRK2, GRK4, GZMA, GZMB, GZMH, GZMM, HDAC1, HDAC2, HINT1, HLA-A, HLA-B, HLA-C, HLA-DMA, HLA-DMB, HLA-DOA, HLA-DPA1, HLA-DPB1, HLA-DQA1, HLA-DQA2, HLA-DQB2, HLA-DRA, HLA-E, HLA-G, HMGB1, HMGN1, HMMR, HRAS, HRH1, HRH2, HSP90AA1, HSP90AB1, HSP90B1, HSPB1, HSPB2, HSPD1, HTRA2, ICAM1, ICAM2, ICAM3, ICAM5, ICOS, ICOSLG, IFI16, IFI30, IFIH1, IFNA1, IFNA10, IFNA2, IFNA21, IFNA4, IFNA5, IFNA6, IFNA8, IFNAR1, IFNAR2, IFNB1, IFNG, IFNGR1, IFNGR2, IFNK, IFNL1, IFNL2, IFNL3, IFNW1, IGLL1, IGSF3, IKBKB, IKBKG, IL10, IL10RA, IL10RB, IL11, IL12A, IL12B, IL12RB1, IL12RB2, IL13, IL13RA1, IL13RA2, IL15, IL15RA, IL16, IL17A, IL17B, IL17C, IL17D, IL17F, IL17RA, IL17RB, IL18, IL18R1, IL18RAP, IL19, IL1A, IL1B, IL1R1, IL1R2, IL1RAP, IL1RN, IL2, IL20, IL21, IL21R, IL22, IL22RA1, IL23R, IL24, IL25, IL26, IL27RA, IL2RA, IL2RB, IL2RG, IL3, IL31, IL31RA, IL32, IL33R, IL36A, IL36B, IL36G, IL36R, IL36RN, IL37, IL38, IL3RA, IL4, IL4R, IL5, IL5RA, IL6, IL6R, IL6ST, IL7, IL7R, IL9, ILF2, ILK, INPP5D, INPPL1, INS, IRAK1, IRAK2, IRAK3, IRAK4, IRF1, IRF2, IRF3, IRF4, IRF5, IRF6, IRF7, IRF8, IRF9, ITGA1, ITGA2, ITGA2B, ITGA3, ITGA4, ITGA5, ITGA6, ITGAD, ITGAE, ITGAL, ITGAM, ITGAV, ITGAX, ITGB1, ITGB2, ITGB3, ITGB4, ITGB7, ITK, JAK1, JAK2, JAK3, JAM2, JAM3, JUN, JUND, KCNH8, KIR2DS4, KIR3DL2, KIR3DL3, KITLG, KLRB1, KLRC1, KLRC2, KLRC4, KLRD1, KLRK1, KPNA1, KRAS, KSR1, LAG3, LAIR1, LAT, LBP, LCK, LCP2, LECT2, LIF, LIFR, LILRA1, LILRA2, LILRA3, LILRA4, LILRA5, LILRA6, LILRB1, LILRB2, LILRB3, LILRB4, LILRB5, LIMS1, LMNA, LRRC23, LTA, LTA4H, LTBR, LTC4S, LY96, LYN, MADD, MAL, MALT1, MAP2K1, MAP2K2, MAP2K3, MAP2K4, MAP2K6, MAP2K7, MAP3K1, MAP3K14, MAP3K3, MAP3K5, MAP3K6, MAP3K7, MAP3K8, MAP4K1, MAPK1, MAPK11, MAPK12, MAPK13, MAPK14, MAPK3, MAPK8, MAPK9, MAPKAPK2, MAPKAPK3, MAPKAPK5, MARCO, MASP1, MASP2, MAX, MBL2, MCL1, MDM2, MED1, MED14, MEF2A, MEF2B, MEF2C, MEF2D, MEFV, MGST2, MGST3, MICA, MICB, MIF, MKNK1, MMP1, MMP10, MMP12, MMP14, MMP19, MMP2, MMP7, MMP9, MS4A1, MS4A2, MSR1, MST1R, MTOR, MUC1, MYC, MYCN, MYD88, MYH10, MYH4, MYH9, MYL6, NAMPT, NCAM1, NCF2, NCOA1, NCOA2, NCR1, NCR2, NCR3, NFAT5, NFATC1, NFATC2, NFATC3, NFATC4, NFIL3, NFKB1, NFKB2, NFKBIA, NFKBIB, NFKBIE, NFRKB, NFX1, NLRC4, NLRP1, NLRP12, NLRP2, NLRP3, NLRP6, NMI, NOD1, NOD2, NOS2, NOS3, NR2F1, NR3C1, NR4A1, NR4A2, NRAS, NRIP1, NT5E, OAS1, OAS2, OSM, OSMR, PAG1, PAK1, PARP1, PAX5, PDCD1LG2, PDE1A, PDE1B, PDE1C, PDE2A, PDE3A, PDE3B, PDE4A, PDE4B, PDE4C, PDE4D, PDGFB, PDGFRA, PDGFRB, PDPK1, PECAM1, PGLYRP1, PGLYRP2, PGLYRP3, PGLYRP4, PIAS1, PIAS2, PIAS3, PIAS4, PIGR, PIK3AP1, PIK3CA, PIK3CB, PIK3CD, PIK3R1, PIK3R2, PIK3R3, PIK3R5, PILRB, PLA2G2A, PLA2G2D, PLA2G4A, PLAUR, PLCB1, PLCB2, PLCB3, PLCB4, PLCG1, PPARA, PPARG, PPBP, PPM1A, PPP1CA, PPP1CB, PPP1CC, PPP1R7, PPP2CA, PPP2CB, PPP2R1A, PPP2R1B, PPP2R2B, PPP2R3A, PPP3CA, PPP3CB, PPP3CC, PPP3R1, PPP3R2, PRDX1, PRDX2, PRDX4, PRF1, PRG2, PRKACA, PRKACB, PRKACG, PRKAR1A, PRKAR2A, PRKAR2B, PRKCA, PRKCB, PRKCD, PRKCE, PRKCQ, PRKCZ, PRKRA, PRSS16, PRTN3, PSMA1, PSMB5, PSMB9, PSME1, PSME2, PTAFR, PTEN, PTGDR, PTGDR2, PTGDS, PTGER1, PTGER2, PTGER3, PTGER4, PTGES, PTGES2, PTGES3, PTGFR, PTGIR, PTGIS, PTGS1, PTGS2, PTK2, PTK2B, PTPN1, PTPN11, PTPN12, PTPN13, PTPN2, PTPN22, PTPN6, PTPN7, PTPRC, PTPRJ, PTPRK, PTPRU, PTX3, PXN, PYCARD, RAC1, RAC2, RAF1, RAG1, RAP1A, RAP1GAP, RAPGEF1, RAPGEF3, RASA1, RASGRP1, RASSF5, REL, RELA, RELB, RFX1, RFX4, RFXANK, RGS1, RHEB, RHOA, RHOH, RIGI, RIPK1, RIPK2, RIPK3, ROCK1, ROCK2, RPS6KA1, RPS6KA4, RPS6KB1, RPS6KB2, S100A12, S100A8, S100A9, SARM1, SCARF1, SCARF2, SCGB1A1, SCGB3A1, SECTM1, SELE, SELL, SELP, SELPLG, SEMA4D, SERPINA1, SERPINA5, SERPINC1, SERPIND1, SERPINE1, SERPINF2, SERPING1, SGK1, SH2D1A, SH2D1B, SH3BP2, SHB, SHC1, SIGLEC1, SIGLEC10, SIGLEC5, SIGLEC7, SIPA1, SIRPA, SIRPB1, SIRPG, SLA2, SLAMF1, SLAMF6, SLAMF7, SLAMF9, SLC3A2, SLC7A5, SOCS1, SOCS2, SOCS3, SOCS4, SOCS5, SOCS6, SOD1, SOD2, SOS1, SOS2, SPN, SPTAN1, SRC, STAT1, STAT2, STAT3, STAT4, STAT5A, STAT5B, STAT6, SYK, SYNGAP1, TAB1, TAB2, TACR1, TANK, TAP1, TAP2, TAPBP, TBK1, TBX21, TBXA2R, TBXAS1, TCF7, TCIRG1, TDP2, TEC, TFEB, TGFA, TGFB1, TGFB2, TGFB3, TGFBR1, TGFBR2, TGIF2, THEM4, THPO, THY1, TICAM1, TICAM2, TIRAP, TLN1, TLN2, TLR1, TLR10, TLR2, TLR3, TLR4, TLR5, TLR6, TLR7, TLR8, TLR9, TNF, TNFAIP3, TNFAIP6, TNFRSF10A, TNFRSF10B, TNFRSF10C, TNFRSF10D, TNFRSF11A, TNFRSF11B, TNFRSF12A, TNFRSF13B, TNFRSF13C, TNFRSF14, TNFRSF17, TNFRSF19, TNFRSF1A, TNFRSF1B, TNFRSF21, TNFRSF25, TNFRSF4, TNFRSF9, TNFSF10, TNFSF11, TNFSF12, TNFSF13B, TNFSF14, TNFSF15, TNFSF18, TNFSF4, TNFSF8, TNFSF9, TNIP1, TOLLIP, TP53, TRADD, TRAF1, TRAF2, TRAF3, TRAF5, TRAF6, TREM1, TREM2, TREML1, TSC1, TSC2, TXK, TXLNA, TYK2, TYROBP, UBE2N, UBE2V1, ULBP3, VASP, VAV1, VCAM1, VCL, VEGFA, VPREB1, VTCN1, XBP1, XCL1, XCR1, YWHAB, YWHAG, YWHAH, YWHAQ, YWHAZ, ZAP70, ZEB1

Column: pone.0001035.s004.xls-WF_passingSNPs_pathway-Unnamed_4
Caption: Supplementary **Tables S4**  Annotation for tSNPs in WFINFLAM_CEU panel(1.64 MB XLS)  Click here for additional data file
Genes (488): ABL1, AKAP5, AKR1C3, AKT1, ALDH7A1, ALOX12, ALOX15, ALOX5, ALOX5AP, ALS2, ANPEP, ATF3, ATF4, B3GAT1, BAD, BAK1, BAX, BBC3, BCL10, BCL2, BCL2L10, BCL2L11, BCL2L12, BCL2L13, BLNK, BMP4, BPI, C2, C3, C3AR1, C5, C5AR1, C6, C7, C8A, C8B, C8G, C9, CABIN1, CAD, CARD10, CAT, CBL, CCL1, CCL11, CCL13, CCL15, CCL16, CCL17, CCL18, CCL19, CCL2, CCL20, CCL21, CCL22, CCL23, CCL24, CCL26, CCL27, CCL28, CCL4, CCL5, CCL7, CCL8, CCR1, CCR2, CCR3, CCR4, CCR5, CCR6, CCR7, CCR8, CCRL2, CD101, CD14, CD160, CD1A, CD1B, CD1C, CD1D, CD1E, CD2, CD207, CD22, CD226, CD247, CD28, CD300A, CD34, CD37, CD38, CD3E, CD4, CD40, CD40LG, CD44, CD47, CD48, CD5, CD53, CD55, CD58, CD59, CD68, CD7, CD70, CD74, CD79A, CD79B, CD8A, CD8B, CD9, CD96, CD99, CEACAM5, CEACAM6, CEACAM8, CEBPB, CFB, CFD, CFH, CIITA, CISH, CKLF, CMA1, CPAMD8, CR1, CR2, CRADD, CREB1, CREM, CRK, CRP, CX3CL1, CX3CR1, CXCL1, CXCL10, CXCL11, CXCL12, CXCL13, CXCL14, CXCL16, CXCL2, CXCL3, CXCL5, CXCL9, CXCR6, CYSLTR1, DAP, DAP3, DAPK1, DAPP1, DDIT3, DFFA, DPP4, DUSP1, DUSP10, DUSP4, ECSIT, EGF, EIF2AK2, ELANE, ENAH, F11R, FADD, FAIM, FOSL1, FOXO1, FOXP3, FPR2, FUT4, FYB1, GAB1, GGT1, GRB2, GRK2, GRK4, HINT1, HLA-A, HLA-B, HLA-C, HLA-DMA, HLA-DMB, HLA-DOA, HLA-DPA1, HLA-DPB1, HLA-DQA1, HLA-DQA2, HLA-DQB2, HLA-DRA, HLA-E, HLA-G, HRH1, HRH2, ICAM1, ICAM2, ICAM3, ICAM5, ICOS, ICOSLG, IFIH1, IFNA10, IFNA2, IFNA21, IFNA4, IFNA6, IFNA8, IFNAR1, IFNAR2, IFNB1, IFNG, IFNK, IGLL1, IL18RAP, IL33R, IL36B, IL36R, IL37, IL38, ILK, INPP5D, IRAK1, IRAK2, IRAK4, IRF1, IRF2, IRF3, IRF4, IRF5, IRF6, IRF7, IRF8, IRF9, ITGAL, ITGAM, ITGB2, JAK1, JAK2, JAK3, JUN, KIR2DS4, KIR3DL2, KIR3DL3, KLRB1, KLRC1, KLRC2, KLRC4, KLRD1, KLRK1, KSR1, LAIR1, LAT, LBP, LCK, LCP2, LILRB1, LIMS1, LRRC23, LTA, LTA4H, LTBR, LTC4S, LY96, MADD, MAL, MALT1, MAP2K3, MAP2K4, MAP2K6, MAP2K7, MAP3K1, MAP3K3, MAP3K5, MAP4K1, MAPK1, MAPK3, MAPK8, MAPK9, MAPKAPK2, MAPKAPK3, MAPKAPK5, MARCO, MASP1, MASP2, MAVS, MBL2, MDM2, MED14, MEFV, MICA, MIF, MKNK1, MMP1, MMP10, MMP12, MMP14, MMP19, MMP2, MMP7, MMP9, MYC, MYD88, NCAM1, NCOA1, NCR1, NCR2, NFAT5, NFATC1, NFATC2, NFATC3, NFATC4, NFRKB, NFX1, NLRC4, NLRP1, NLRP12, NLRP2, NLRP3, NLRP6, NMI, NOD1, NOD2, NOS3, NR2F1, NRIP1, NT5E, OAS1, OAS2, PAX5, PDCD1LG2, PDK1, PECAM1, PGLYRP1, PIAS1, PIAS2, PIAS3, PIAS4, PLAUR, PRKCA, PRKCB, PRKRA, PSMA1, PSMB5, PSMB9, PSME1, PSME2, PTEN, PTGDR, PTGDR2, PTGER1, PTGER2, PTGER3, PTGER4, PTGES, PTGFR, PTGIR, PTGIS, PTK2, PTK2B, PTPN1, PTPN11, PTPN12, PTPN2, PTPN22, PTPN7, PTPRC, PTPRJ, RAET1E, RAF1, RAPGEF1, RASSF5, RGS1, RIGI, RIPK3, ROCK1, ROCK2, RPS6KA4, RPS6KA5, SARM1, SELE, SELP, SEMA4D, SERPINA1, SERPINA5, SERPINC1, SERPIND1, SERPINE1, SERPINF2, SERPING1, SH2D1B, SHB, SHC1, SIGLEC10, SIGLEC7, SIPA1, SIRPA, SIRPB1, SIRPG, SLAMF1, SLAMF6, SLAMF7, SLAMF9, SOCS1, SOCS2, SOCS3, SOCS4, SOCS5, SOCS6, SOD1, SOD2, STAT1, STAT2, STAT3, STAT4, STAT5A, STAT5B, STAT6, TAB1, TAB2, TANK, TAP1, TAP2, TBK1, TBX21, TBXA2R, TBXAS1, TDP2, TFEB, THEM4, TICAM2, TIRAP, TLR1, TLR10, TLR2, TLR3, TLR4, TLR5, TLR6, TLR7, TLR8, TLR9, TNFAIP3, TNFAIP6, TNFRSF10B, TNFRSF10C, TNFRSF10D, TNFRSF11B, TNFRSF12A, TNFRSF13B, TNFRSF13C, TNFRSF14, TNFRSF19, TNFRSF1B, TNFRSF21, TNFRSF25, TNFRSF4, TNFRSF9, TNFSF11, TNFSF13B, TNFSF14, TNFSF15, TNFSF18, TNFSF4, TNFSF8, TNFSF9, TOLLIP, TRADD, TRAF1, TRAF2, TRAF3, TRAF5, TRAF6, TREM1, TREM2, TSC1, TSC2, TYK2, TYROBP, UBE2N, UBE2V1, ULBP3, VASP, VCAM1, VCL, VEGFA, VTCN1, XCR1, XYLT2

Column: pone.0001035.s005.xls-WFinflam_YRI_annotation_subpath-Unnamed_5
Caption: Supplementary Tables S4 and **S5**  Annotation for tSNPs in WFINFLAM_YRI panel(3.39 MB XLS)  Click here for additional data file
Genes (1010): A4GALT, ABL1, ACE, ACIN1, ACKR1, ADAM17, ADAM8, ADCY1, ADCY2, ADCY4, ADCY5, ADCY6, ADORA1, ADORA2A, ADORA2B, ADORA3, ADRA2A, ADRA2C, ADRB2, AGER, AKAP5, AKR1C3, AKT1, AKT2, AKT3, ALCAM, ALOX12, ALOX12B, ALOX15, ALOX15B, ALOX5, ALOX5AP, ALS2, ANPEP, APAF1, ARAF, ARHGAP1, ATF1, ATF2, ATF3, ATF4, B3GAT1, BAD, BAK1, BAX, BBC3, BCAR1, BCL10, BCL2, BCL2A1, BCL2L1, BCL2L10, BCL2L11, BCL2L12, BCL2L13, BCL2L14, BCL2L2, BCL3, BCL6, BID, BIK, BIRC2, BIRC3, BLNK, BMP2, BMP4, BMPR1A, BMPR1B, BMPR2, BPI, BRAF, BTK, BTRC, C1QA, C1QB, C1QC, C1R, C1S, C2, C3, C3AR1, C4B, C4BPA, C4BPB, C5, C5AR1, C6, C7, C8A, C8B, C8G, C9, CABIN1, CAMK1D, CAMK4, CAPN1, CAPN10, CAPN2, CAPNS1, CARD10, CARD11, CARD14, CARD18, CARD6, CARD8, CARD9, CASP1, CASP10, CASP12, CASP14, CASP2, CASP3, CASP5, CASP6, CASP7, CASP8, CASP8AP2, CASP9, CAT, CAVIN2, CBL, CCL1, CCL11, CCL13, CCL15, CCL16, CCL17, CCL18, CCL19, CCL2, CCL20, CCL21, CCL22, CCL23, CCL24, CCL26, CCL27, CCL28, CCL4, CCL5, CCL7, CCL8, CCND1, CCR1, CCR2, CCR3, CCR4, CCR5, CCR6, CCR7, CCR8, CCRL2, CD101, CD14, CD160, CD180, CD1A, CD1B, CD1C, CD1D, CD1E, CD2, CD207, CD209, CD22, CD226, CD244, CD247, CD27, CD28, CD300A, CD33, CD34, CD36, CD37, CD38, CD3E, CD4, CD40, CD40LG, CD44, CD46, CD47, CD48, CD5, CD52, CD53, CD55, CD58, CD59, CD68, CD70, CD74, CD79A, CD79B, CD80, CD86, CD8A, CD8B, CD9, CD96, CD99, CDC37, CDH5, CDKN1A, CDKN1B, CEACAM1, CEACAM3, CEACAM5, CEACAM6, CEACAM8, CEBPB, CFB, CFD, CFH, CFI, CFLAR, CFP, CHUK, CIITA, CISH, CITED2, CKLF, CMA1, COP1, CPAMD8, CR1, CR2, CRADD, CREB1, CREBBP, CREM, CRK, CRP, CSF1, CSF1R, CSF2, CSF2RB, CSF3, CSF3R, CSK, CSNK2A1, CSNK2A2, CSNK2B, CST7, CTLA4, CTNNB1, CTNND1, CTSS, CTTN, CX3CL1, CX3CR1, CXCL1, CXCL10, CXCL11, CXCL12, CXCL13, CXCL14, CXCL16, CXCL2, CXCL3, CXCL5, CXCL8, CXCL9, CXCR2, CXCR5, CXCR6, CYBB, CYCS, CYSLTR1, CYSLTR2, DAP, DAP3, DAPK1, DAPP1, DAXX, DDIT3, DFFA, DFFB, DIABLO, DPEP1, DPEP2, DPEP3, DPP4, DUSP1, DUSP10, DUSP2, DUSP4, DUSP6, DUSP9, EBI3, ECSIT, EDNRA, EDNRB, EEF2K, EGF, EGFR, EIF2AK2, EIF4E, ELANE, ELK1, ENAH, ENDOG, ENG, EP300, ESR1, ETS1, ETS2, EZR, F11R, FADD, FAF1, FAIM, FAS, FASLG, FCAR, FCER1A, FCER1G, FCER2, FCGR2A, FCGR2B, FCGR3A, FKBP4, FLT3, FLT3LG, FOS, FOSL1, FOXO1, FOXO3, FOXP3, FPR2, FPR3, FUT4, FYB1, FYN, GAB1, GAS2, GATA3, GGT1, GLCCI1, GMEB1, GMEB2, GPX2, GPX3, GRAP2, GRB2, GRK2, GRK4, GZMA, GZMB, GZMH, GZMM, HDAC1, HDAC2, HINT1, HLA-A, HLA-B, HLA-C, HLA-DMA, HLA-DMB, HLA-DOA, HLA-DPA1, HLA-DPB1, HLA-DQA1, HLA-DQA2, HLA-DQB2, HLA-DRA, HLA-E, HLA-G, HMGB1, HMGN1, HMMR, HRAS, HRH1, HRH2, HSP90AA1, HSP90AB1, HSP90B1, HSPB1, HSPB2, HSPD1, HTRA2, ICAM1, ICAM2, ICAM3, ICAM5, ICOS, ICOSLG, IFI16, IFI30, IFIH1, IFNA1, IFNA10, IFNA2, IFNA21, IFNA4, IFNA5, IFNA6, IFNA8, IFNAR1, IFNAR2, IFNB1, IFNG, IFNGR1, IFNGR2, IFNK, IFNL1, IFNL2, IFNL3, IFNW1, IGLL1, IGSF3, IKBKB, IKBKG, IL10, IL10RA, IL10RB, IL11, IL12A, IL12B, IL12RB1, IL12RB2, IL13, IL13RA1, IL13RA2, IL15, IL15RA, IL16, IL17A, IL17B, IL17C, IL17D, IL17F, IL17RA, IL17RB, IL18, IL18R1, IL18RAP, IL19, IL1A, IL1B, IL1R1, IL1R2, IL1RAP, IL1RN, IL2, IL20, IL21, IL21R, IL22, IL22RA1, IL23R, IL24, IL25, IL26, IL27RA, IL2RA, IL2RB, IL2RG, IL3, IL31, IL31RA, IL32, IL33R, IL36A, IL36B, IL36G, IL36R, IL36RN, IL37, IL38, IL3RA, IL4, IL4R, IL5, IL5RA, IL6, IL6R, IL6ST, IL7, IL7R, IL9, ILF2, ILK, INPP5D, INPPL1, INS, IRAK1, IRAK2, IRAK3, IRAK4, IRF1, IRF2, IRF3, IRF4, IRF5, IRF6, IRF7, IRF8, IRF9, ITGA1, ITGA2, ITGA2B, ITGA3, ITGA4, ITGA5, ITGA6, ITGAD, ITGAE, ITGAL, ITGAM, ITGAV, ITGAX, ITGB1, ITGB2, ITGB3, ITGB4, ITGB7, ITK, JAK1, JAK2, JAK3, JAM2, JAM3, JUN, JUND, KCNH8, KIR2DS4, KIR3DL2, KIR3DL3, KITLG, KLRB1, KLRC1, KLRC4, KLRD1, KLRK1, KPNA1, KRAS, KSR1, LAG3, LAIR1, LAT, LBP, LCK, LCP2, LECT2, LIF, LIFR, LILRA1, LILRA2, LILRA3, LILRA4, LILRA5, LILRA6, LILRB1, LILRB2, LILRB3, LILRB4, LILRB5, LIMS1, LMNA, LRRC23, LTA, LTA4H, LTBR, LTC4S, LY96, LYN, MADD, MAL, MALT1, MAP2K1, MAP2K2, MAP2K3, MAP2K4, MAP2K6, MAP2K7, MAP3K1, MAP3K14, MAP3K3, MAP3K5, MAP3K6, MAP3K7, MAP3K8, MAP4K1, MAPK1, MAPK11, MAPK12, MAPK13, MAPK14, MAPK3, MAPK8, MAPK9, MAPKAPK2, MAPKAPK3, MAPKAPK5, MARCO, MASP1, MASP2, MAX, MBL2, MCL1, MDM2, MED1, MED14, MEF2A, MEF2B, MEF2C, MEF2D, MEFV, MGST2, MGST3, MICA, MICB, MIF, MKNK1, MMP1, MMP10, MMP12, MMP14, MMP19, MMP2, MMP7, MMP9, MS4A1, MS4A2, MSR1, MST1R, MTOR, MUC1, MYC, MYCN, MYD88, MYH10, MYH4, MYH9, MYL6, NAMPT, NCAM1, NCF2, NCOA1, NCOA2, NCR1, NCR2, NCR3, NFAT5, NFATC1, NFATC2, NFATC3, NFATC4, NFIL3, NFKB1, NFKB2, NFKBIA, NFKBIB, NFKBIE, NFRKB, NFX1, NLRC4, NLRP1, NLRP12, NLRP2, NLRP3, NLRP6, NMI, NOD1, NOD2, NOS2, NOS3, NR2F1, NR3C1, NR4A1, NR4A2, NRAS, NRIP1, NT5E, OAS1, OAS2, OSM, OSMR, PAG1, PAK1, PARP1, PAX5, PDCD1LG2, PDE1A, PDE1B, PDE1C, PDE2A, PDE3A, PDE3B, PDE4A, PDE4B, PDE4C, PDE4D, PDGFB, PDGFRA, PDGFRB, PDPK1, PECAM1, PGLYRP1, PGLYRP2, PGLYRP3, PGLYRP4, PIAS1, PIAS2, PIAS3, PIAS4, PIGR, PIK3AP1, PIK3CA, PIK3CB, PIK3CD, PIK3R1, PIK3R2, PIK3R3, PIK3R5, PILRB, PLA2G2A, PLA2G2D, PLA2G4A, PLAUR, PLCB1, PLCB2, PLCB3, PLCB4, PLCG1, PPARA, PPARG, PPARGC1A, PPBP, PPM1A, PPP1CA, PPP1CB, PPP1CC, PPP1R7, PPP2CA, PPP2CB, PPP2R1A, PPP2R1B, PPP2R2B, PPP2R3A, PPP3CA, PPP3CB, PPP3CC, PPP3R1, PPP3R2, PRDX1, PRDX2, PRDX4, PRF1, PRG2, PRKACB, PRKACG, PRKAR1A, PRKAR2A, PRKAR2B, PRKCA, PRKCB, PRKCD, PRKCE, PRKCQ, PRKCZ, PRKRA, PRSS16, PRTN3, PSMA1, PSMB5, PSMB9, PSME1, PSME2, PTAFR, PTEN, PTGDR, PTGDR2, PTGDS, PTGER1, PTGER2, PTGER3, PTGER4, PTGES, PTGES2, PTGES3, PTGFR, PTGIR, PTGIS, PTGS1, PTGS2, PTK2, PTK2B, PTPN1, PTPN11, PTPN12, PTPN13, PTPN2, PTPN22, PTPN6, PTPN7, PTPRC, PTPRJ, PTPRK, PTPRU, PTX3, PXN, PYCARD, RAC1, RAC2, RAET1E, RAF1, RAG1, RAP1A, RAP1GAP, RAPGEF1, RAPGEF3, RASA1, RASGRP1, RASSF5, REL, RELA, RELB, RFX1, RFX4, RFXANK, RGS1, RHEB, RHOA, RHOH, RIGI, RIPK1, RIPK2, RIPK3, ROCK1, ROCK2, RPS6KA1, RPS6KA4, RPS6KB1, RPS6KB2, S100A12, S100A8, S100A9, SARM1, SCARF1, SCARF2, SCGB1A1, SCGB3A1, SECTM1, SELE, SELL, SELP, SELPLG, SEMA4D, SERPINA1, SERPINA5, SERPINC1, SERPIND1, SERPINE1, SERPINF2, SERPING1, SGK1, SH2D1A, SH2D1B, SH3BP2, SHB, SHC1, SIGLEC1, SIGLEC10, SIGLEC5, SIGLEC7, SIPA1, SIRPA, SIRPB1, SIRPG, SLA2, SLAMF1, SLAMF6, SLAMF7, SLAMF9, SLC3A2, SLC7A5, SOCS1, SOCS2, SOCS3, SOCS4, SOCS5, SOCS6, SOD1, SOD2, SOS1, SOS2, SPN, SPTAN1, SRC, STAT1, STAT2, STAT3, STAT4, STAT5A, STAT5B, STAT6, SYK, SYNGAP1, TAB1, TAB2, TACR1, TANK, TAP1, TAP2, TAPBP, TBK1, TBX21, TBXA2R, TBXAS1, TCF7, TCIRG1, TDP2, TEC, TFEB, TGFA, TGFB1, TGFB2, TGFB3, TGFBR1, TGFBR2, TGIF2, THEM4, THPO, THY1, TICAM1, TICAM2, TIRAP, TLN1, TLN2, TLR1, TLR10, TLR2, TLR3, TLR4, TLR5, TLR6, TLR7, TLR8, TLR9, TNF, TNFAIP3, TNFAIP6, TNFRSF10A, TNFRSF10B, TNFRSF10C, TNFRSF10D, TNFRSF11A, TNFRSF11B, TNFRSF12A, TNFRSF13B, TNFRSF13C, TNFRSF14, TNFRSF17, TNFRSF19, TNFRSF1A, TNFRSF1B, TNFRSF21, TNFRSF25, TNFRSF4, TNFRSF9, TNFSF10, TNFSF11, TNFSF12, TNFSF13B, TNFSF14, TNFSF15, TNFSF18, TNFSF4, TNFSF8, TNFSF9, TNIP1, TOLLIP, TP53, TRADD, TRAF1, TRAF2, TRAF3, TRAF5, TRAF6, TREM1, TREM2, TSC1, TSC2, TXK, TXLNA, TYK2, TYROBP, UBE2N, UBE2V1, ULBP3, VASP, VAV1, VCAM1, VCL, VEGFA, VPREB1, VTCN1, XBP1, XCL1, XCR1, YWHAB, YWHAG, YWHAH, YWHAQ, YWHAZ, ZAP70, ZEB1
